Paper: PMC6388989
Gene lists read by software from the paper's tables and supplementary files (Rummagene). Names were converted to human gene symbols, whatever the organism studied; row order is not kept.

Column: cmar-11-1667.nxml--Gene
Caption: Primer sequences of the genes used for RT-PCRCaspase-3Caspase-6Caspase-8Caspase-9BAXBAKBCL-2L1p53HRKOsteopontinVEGFCOX-2MMP-2MMP-9GAPDH
Genes (8): BAK1, BAX, GAPDH, HRK, MMP2, MMP9, PTGS2, VEGFA
